Paper: PMC3774716
Gene lists read by software from the paper's tables and supplementary files (Rummagene). Names were converted to human gene symbols, whatever the organism studied; row order is not kept.

Column: pone.0073172.pdf-0-Unnamed_3
Genes (6): CRX, RPGRIP1, IQCB1, RPE65, AIPL1, GUCY2D
